Paper: PMC8269167
Source: Rummagene, which extracts columns of genes from supplementary tables. Genes are given as human symbols even where the study used another organism, and not in the table's order.

Column: jcm-10-02837.nxml--Subject
Caption: much potential growth remains and 5 indicates skeletal maturity. All data are shown in **Table 1**  Anthropometric characteristic of the convenient sample of girlsF1F2F3F4F5F6F7F8F9F10meanSD
Genes (8): F9, F5, F8, F7, F2, F10, F3, ATP5PF
